Gene lists read by software from the paper's tables and supplementary files (Rummagene). Names were converted to human gene symbols, whatever the organism studied; row order is not kept.

Genes (91): ABR AGAP1 AGO2 AOPEP ARHGEF10 ARRDC2 ATF6B ATP11A B9D1 CD46 CHLSN CIBAR2 CNDP1 CNP CTTN CXXC5 DIP2C DPYSL2 EEF2 ELFN1 FAM53B FAM89A FBRSL1 FBXL18 FMN1 FOXK1 HDAC4 HIP1R HTRA1 IDI2 INF2 INPP5A JAKMIP3 KBTBD11 KIF25 LMF1 LMTK1 LRP1 LSP1 MAD1L1 MBP MCF2L MEGF6 MGRN1 MKLN1 MOG MTSS2 MYRF NCOR2 NFASC NOTCH1 PLEC PPP1R18 PRDM16 PRKAR1B PRR18 PTK6 RASA3 RECQL5 RIN2 RNASE1 RNH1 RPL23 RPS6KA2 RPTOR SACK1F SH3BP4 SH3PXD2A SKI SLC12A9 SLC16A3 SLC25A22 SLC45A4 SLC6A19 SLC7A5 SPON2 SREBF1 SULT2B1 SYNJ2 TJP1 TNK2 TNXB TOLLIP TRAPPC9 TRIP13 TRPM5 VGLL4 ZCCHC14 ZFHX4 ZMIZ1 ZNF469
Column: 13072_2018_191_MOESM15_ESM.xlsx-Gene_frequency_near_loss-Ensembl; 13072_2018_191_MOESM15_ESM.xlsx-Gene_frequency_near_loss-Gene
Caption: SLC7A5, while no loss-aDMPs were found near this gene in other tissues (Additional file **15**)  Additional file 15: Table S7. Frequency of loss-aDMPs near genes

Paper: PMC5975493 (part 3 of 3)
